Paper: PMC11152895
Gene lists read by software from the paper's tables and supplementary files (Rummagene). Names were converted to human gene symbols, whatever the organism studied; row order is not kept.

Column: main.nxml-Table_1-Family
Genes (43): XIAP FBXO42 UBE4B TRIM27 UHRF1 RNF20 TRIM29 TRIM15 TRIM26 RNF31 RNF115 MKRN3 NEDD4L RNF19A RNF128 MARCHF8 MYC TRIM21 TRIM25 TRIM11 TRIM28 FBXO22 FBXL7 MID1 RNF183 TRAF6 RNF8 FBXW7 WWP2 TNFAIP3 ITCH MDM2 COP1 UBE2O HDAC6 TRIP12 RBX1 HACE1 TRAIP CNOT4 TRIM16 CUL4B TRIM67

Column: main.nxml-Table_1-Subfamily
Genes (48): DUSP6 PTPA BMPR1A ATG3 KEAP1 DEPTOR IRF5 NEDD4 HSF1 H2BC21 SUMO1 MYC HMGCR BMI1 PABPC1 BACH1 AKT1 MCL1 PFKFB4 HOXB9 EGFR YAP1 KRAS XIAP PFKP BTBD9 PTPN11 ENO1 PBX1 CD274 MAST1 STAT3 APC OTUD3 MLKL GLS UBE2T PTEN IRF8 HUWE1 UBE2F RLIM SIX3 TXNIP PCNA JUN STUB1 SMAD3
